Source: Rummagene, which extracts columns of genes from supplementary tables. Genes are given as human symbols even where the study used another organism, and not in the table's order.

Genes (778): A2ML1, AADAT, ABAT, ABCA4, ABCC3, ABCC4, ABCC8, ABLIM3, ABTB3, ACACA, ACADSB, ACKR2, ACOT4, ADAM19, ADAMTS15, ADAMTS19, ADAMTS3, ADCY1, ADGRB2, ADGRF1, ADGRG6, ADIRF, ADM, ADORA2B, ADRA2A, AFF3, AGPAT4, AGR3, AGTR1, AHNAK2, AK4, AKR1B15, AKR1E2, AKR7A3, ALDH1A3, ALDOC, ALPK3, AMOTL1, AMZ1, ANKRD30A, ANKRD30B, ANKRD37, ANKS6, ANXA1, ANXA3, ANXA8, ANXA8L1, ANXA9, APBB2, AQP11, AQP3, AQP5, AQP9, ARHGEF4, ARNT2, ARSI, ASB13, ASTN2, ATAD3C, ATP11A, ATP13A5, ATP6V1B1, ATRNL1, B3GALT5, B3GNT3, B3GNT7, B4GALT2, BAG1, BAIAP3, BANK1, BCAM, BCAN, BCL11B, BCL2, BEX1, BLACAT1, BMPR1B, BNC1, BRINP3, BTG2, C1orf21, C1orf226, C3orf52, C4A, C4B, C5AR2, C5orf46, CA12, CA2, CA9, CACNA1D, CACNB1, CADM2, CALML5, CAP1, CAP2, CAPN8, CAV2, CBLN2, CCDC148, CCDC158, CCDC169, CCDC170, CCDC34, CCDC74A, CCDC74B, CCDC9B, CCL22, CCL28, CCND1, CCNJL, CCNP, CD28, CD300E, CD36, CD3E, CD52, CD82, CDC20, CDC25C, CDH3, CDK12, CDK6, CDON, CDR2L, CEACAM6, CELSR1, CES1, CFAP43, CFAP46, CFAP91, CGN, CHDH, CHODL, CHPT1, CHRD, CHRM3, CIB2, CISD3, CLCA2, CLDN1, CLEC3A, CLRN1, CLSTN2, CMBL, COL13A1, COL17A1, COL2A1, COX6C, CPA4, CPAMD8, CPB1, CPLX1, CRISP3, CRPPA, CRYBG2, CSMD3, CSRP2, CSTA, CSTB, CTNND2, CTSV, CTTNBP2, CWC25, CX3CL1, CXCL1, CXCL17, CXCL8, CXXC4, CXXC5, CYB5R2, CYP21A2, CYP26B1, CYP27C1, CYP8B1, CYTIP, DACH1, DCAF10, DCDC1, DCDC2, DCPH1, DCX, DDIT4, DEGS2, DHRS2, DKK1, DLGAP1, DNAAF1, DNAH11, DNAI7, DNAJC12, DNAJC18, DNALI1, DOC2A, DOK7, DPEP2, DPH2, DSC2, DSG3, DTNA, DTX1, DTX4, DUSP2, DUSP6, DUSP7, EBF4, EDN1, EDN2, EFCAB12, EFCC1, EFNB2, EGFR, EGLN3, EGR3, ELAVL2, ELF5, ELOVL1, ELOVL2, ELOVL5, ELP2, ENPP5, EPHA2, EPHA4, EPHB6, EPOP, ERBB2, ERBB4, ERICH3, ERMN, ESCO2, ESR1, EVA1A, EVA1B, EVL, F2RL1, F3, FABP5, FAM110B, FAM135B, FAM171A1, FAM216B, FAM234B, FAM3B, FAM47E, FAT1, FAT2, FBLIM1, FBXL20, FDCSP, FERMT1, FGB, FGD3, FGFR2, FGG, FLG, FMO3, FN1, FOXC1, FREM2, FSCN1, FSIP1, FUT2, FUT3, FXYD5, GABBR2, GABRE, GABRP, GABRQ, GALNT12, GALNT16, GARIN6, GATA3, GFRA1, GINS2, GJB2, GLIPR1L2, GLUL, GLYATL2, GNA15, GNAI1, GOLGA7B, GP2, GPR137C, GPR143, GPR153, GPRIN1, GRAMD2A, GRB7, GREB1, GREB1L, GREP1, GRPR, GSDMB, GSDMC, HAPLN3, HAS3, HDAC11, HEPHL1, HES2, HILPDA, HMGA2, HMGB2, HMGCLL1, HNF4G, HORMAD1, HOXC4, HPN, HR, HS3ST1, HSD17B2, HSPA2, HSPB8, IFFO2, IGDCC3, IGF2BP1, IGF2BP2, IGFBP5, IGFBPL1, IGFL2, IGSF1, IKZF3, IL20, IL2RG, IL6ST, IL7R, INHBB, INPP4B, INPP5J, INSM1, IQCJ, IQUB, IRS1, IRX3, IRX5, ISOC1, ITGA3, ITGB4, ITGB6, ITIH6, JPH2, KCNC2, KCNC4, KCNE4, KCNH1, KCNJ11, KCNK15, KCNN4, KCNQ4, KDM4B, KIF12, KIF26A, KIFC3, KLF5, KLHDC9, KLK10, KLK5, KLK6, KLK7, KLRG2, KMO, KRT14, KRT15, KRT16, KRT17, KRT5, KRT6A, KRT6B, KRT7, KRT81, KRT86, KSR2, KYNU, L1CAM, LAD1, LAMA3, LAMB3, LAMC2, LANCL3, LASP1, LASP1NB, LCN12, LCN2, LDLRAD3, LIN7A, LIPG, LMNTD2, LMX1B, LOC107983987, LONRF2, LONRF3, LRAT, LRIG1, LRP2, LRP8, LRRC49, LTO1, LUZP2, LY6D, LY6K, LY9, LYNX1, LYPD3, LYPD6, MAB21L4, MACIR, MACROH2A2, MAGED4B, MALL, MALRD1, MAPK11, MAPT, MBOAT1, MDGA2, MED1, MED12L, MED24, MET, MFSD2A, MICALL1, MID1, MIEN1, MINDY1, MKX, MLLT6, MMP10, MNX1, MPEG1, MPP2, MPP7, MPPED2, MPZL2, MRPL45, MRPS30, MS4A4A, MSANTD1, MTHFD1L, MUC16, MUC19, MYB, MYBL1, MYCL, MYO18A, MZT2A, NANOS1, NAT1, NBPF4, NBPF6, NCCRP1, NCR3LG1, NDRG1, NEBL, NECTIN1, NEDD4L, NEK10, NEURL1, NEUROD2, NEXMIF, NFAM1, NFATC4, NKAIN1, NMNAT3, NOS1AP, NOVA1, NPFFR1, NPNT, NPY1R, NR2E3, NRCAM, NRIP3, NUDT12, NUDT8, NXNL2, OLFM4, OMD, OPN3, ORMDL3, P2RY6, P2RY8, PADI2, PARD6B, PAX6, PAX7, PBX1, PCDH19, PCGF2, PCSK6, PDE3B, PDE6B, PDE9A, PDZK1, PDZK1IP1, PER3, PERP, PEX5L, PFKP, PGAP3, PGGHG, PGM1, PGR, PHACTR3, PHF21B, PHLDA2, PHYHD1, PIEZO2, PIP4K2B, PITPNM3, PKIB, PKP1, PLAAT4, PLAC8, PLCL1, PLEKHB1, PLEKHD1, PLEKHG4B, PLEKHG7, PLIN2, PLIN5, PLXNB3, PMAIP1, PNMT, POTEI, POTEJ, POTEM, PPFIA1, PPM1J, PPP1R14C, PPP1R1B, PPP1R3C, PPP4R4, PREX1, PRKAR2B, PRKCB, PROB1, PROM1, PRR36, PRRT2, PRRT3, PSCA, PSMB3, PSMD3, PTCHD1, PTGER3, PTHLH, PTPRF, PTPRT, PTPRZ1, PXDC1, PYGB, QDPR, QPRT, RAB3B, RAB6C, RAC2, RARRES1, RASAL1, RASD2, RASEF, RASGRP2, RBBP8, RBM24, RDH10, REPS2, RERG, RETREG1, RGPD2, RGS11, RGS22, RHOV, RIBC1, RIMS3, RIMS4, RIPK4, RIPOR2, RIPPLY3, RMND1, RND2, RNF113B, RNF145, RORB, RP1, RPL19, RPL23, RPL23A, RSPH1, RTN4RL1, S100A10, S100A6, S100A7, S100A7A, S100A8, S100A9, SACK1A, SALL2, SCEL, SCNN1G, SCUBE1, SCUBE2, SDC1, SEC14L2, SELL, SEMA3B, SEMA3C, SEMA6A, SERHL2, SERPINA1, SERPINA10, SERPINA3, SERPINA5, SERPINA6, SERPINA9, SEZ6L, SFN, SFXN2, SGCE, SGK3, SH3RF2, SH3TC2, SIAH2, SLA2, SLC11A1, SLC12A1, SLC14A1, SLC15A1, SLC16A10, SLC16A3, SLC16A6, SLC19A2, SLC19A3, SLC1A2, SLC22A3, SLC22A5, SLC25A48, SLC26A1, SLC27A2, SLC28A3, SLC2A1, SLC2A5, SLC2A9, SLC34A2, SLC35F2, SLC39A6, SLC47A1, SLC4A11, SLC5A1, SLC6A11, SLC6A14, SLC6A16, SLC6A17, SLC6A4, SLC6A9, SLC7A2, SLC7A8, SLC9C1, SLCO5A1, SLFNL1, SLITRK6, SLPI, SMOC2, SNPH, SOCS7, SORCS1, SOSTDC1, SOX11, SOX2, SPATA24, SPATA46, SPATA6L, SPIB, SPNS2, SPOCK2, SRARP, SRCIN1, SSTR2, ST18, ST8SIA6, STAC2, STARD10, STARD3, STC2, STEAP3, STK32B, STMND1, STRA6, SUSD2, SUSD3, SUSD4, SYBU, SYCP2, SYCP3, SYT1, SYT16, SYTL2, SYTL4, SYTL5, TBC1D9, TBX3, TCAP, TCEAL1, TCEAL3, TCEAL4, TESMIN, TFF1, TFF3, TGFA, TGFBI, THSD4, TINAGL1, TLCD1, TMEM178B, TMEM26, TMEM40, TMEM45A, TMEM86A, TMPRSS3, TMPRSS4, TMPRSS6, TNFAIP1, TNFRSF21, TNIP3, TNS4, TP63, TPBG, TPRG1, TREM1, TRIM2, TRIM29, TRIM58, TRPS1, TRPV6, TSPAN2, TSPAN32, TTC39A, TTYH3, TUBA3D, TUBA4A, TUBB3, TXNDC16, UBASH3B, UGCG, UGT2B11, UGT2B15, ULBP3, UNC13D, UNC5C, VEGFC, VGLL1, VNN2, VSNL1, VSTM2L, VWA1, VXN, WASF3, WDR72, WDR91, WFIKKN1, WNK4, WNT3, WWP1, XBP1, XDH, XKRX, ZBTB18, ZMYND10, ZNF165, ZNF208, ZNF214, ZNF366, ZNF396, ZNF503, ZNF516, ZNF552, ZNF586, ZNF587, ZNF587B, ZNF676, ZNF729, ZNF814, ZNF92
Column: 41419_2023_5908_MOESM11_ESM.xlsx-DEGs_HR_vs_HER2-Unnamed_1
Caption: upregulated and 410 genes were downregulated in HR+ vs HER2+ (Fig. 2A, and Table **S2**)  Table S2

Genes (737): A2ML1, AADAT, ABCA4, ABCC3, ABCC4, ABCC8, ABLIM3, ABTB3, ACACA, ACADSB, ACKR2, ACOT4, ADAM19, ADAMTS15, ADAMTS19, ADAMTS3, ADCY1, ADGRB2, ADGRF1, ADGRG6, ADIRF, ADM, ADORA2B, ADRA2A, AFF3, AGPAT4, AGR3, AGTR1, AHNAK2, AK4, AKR1B15, AKR1E2, AKR7A3, ALDH1A3, ALDOC, ALPK3, AMOTL1, AMZ1, ANKRD30A, ANKRD30B, ANKRD37, ANKS6, ANXA1, ANXA3, ANXA8, ANXA9, APBB2, AQP11, AQP5, AQP9, ARHGEF4, ARNT2, ARSI, ASB13, ASTN2, ATP11A, ATP13A5, ATP6V1B1, ATRNL1, B3GALT5, B3GNT3, B3GNT7, B4GALT2, BAG1, BAIAP3, BANK1, BCAM, BCAN, BCL11B, BCL2, BEX1, BLACAT1, BMPR1B, BNC1, BRINP3, C1orf21, C1orf226, C4A, C4B, C5AR2, C5orf46, CA12, CA2, CA9, CACNA1D, CACNB1, CADM2, CALML5, CAP2, CAPN8, CAV2, CBLN2, CCDC148, CCDC158, CCDC169, CCDC170, CCDC34, CCDC74A, CCDC74B, CCDC9B, CCL22, CCL28, CCNJL, CCNP, CD28, CD300E, CD36, CD3E, CD52, CD82, CDC25C, CDH3, CDK12, CDK6, CDON, CDR2L, CEACAM6, CELSR1, CES1, CFAP43, CFAP46, CFAP91, CGN, CHDH, CHODL, CHPT1, CHRD, CHRM3, CIB2, CISD3, CLDN1, CLEC3A, CLRN1, CLSTN2, CMBL, COL13A1, COL17A1, COL2A1, COX6C, CPA4, CPAMD8, CPB1, CPLX1, CRISP3, CRPPA, CRYBG2, CSRP2, CSTA, CSTB, CTNND2, CTSV, CTTNBP2, CWC25, CX3CL1, CXCL1, CXCL17, CXCL8, CXXC4, CYB5R2, CYP21A2, CYP26B1, CYP27C1, CYP8B1, CYTIP, DACH1, DCAF10, DCDC1, DCDC2, DCX, DDIT4, DEGS2, DHRS2, DKK1, DLGAP1, DNAAF1, DNAH11, DNAJC12, DNALI1, DOC2A, DOK7, DPEP2, DPH2, DSC2, DSG3, DTNA, DTX1, DTX4, DUSP2, DUSP6, DUSP7, EBF4, EDN1, EDN2, EFCAB12, EFCC1, EFNB2, EGFR, EGLN3, EGR3, ELAVL2, ELF5, ELOVL2, ELOVL5, ELP2, ENPP5, EPHA2, EPHA4, EPHB6, EPOP, ERBB2, ERBB4, ERICH3, ERMN, ESCO2, ESR1, EVA1A, EVA1B, EVL, F2RL1, F3, FABP5, FAM110B, FAM171A1, FAM216B, FAM234B, FAM3B, FAM47E, FAT1, FAT2, FBXL20, FDCSP, FGB, FGD3, FGFR2, FGG, FLG, FMO3, FN1, FOXC1, FREM2, FSCN1, FSIP1, FUT2, FUT3, FXYD5, GABBR2, GABRE, GABRP, GABRQ, GALNT12, GALNT16, GARIN6, GATA3, GFRA1, GINS2, GJB2, GLIPR1L2, GLUL, GLYATL2, GNA15, GNAI1, GOLGA7B, GP2, GPR137C, GPR143, GPR153, GPRIN1, GRAMD2A, GRB7, GREB1, GREB1L, GREP1, GRPR, GSDMB, GSDMC, HAS3, HDAC11, HEPHL1, HES2, HILPDA, HMGA2, HMGB2, HMGCLL1, HNF4G, HORMAD1, HOXC4, HPN, HR, HS3ST1, HSD17B2, HSPA2, HSPB8, IGDCC3, IGF2BP1, IGF2BP2, IGFBP5, IGFBPL1, IGFL2, IGSF1, IKZF3, IL20, IL2RG, IL6ST, IL7R, INHBB, INPP4B, INPP5J, INSM1, IQCJ, IQUB, IRX3, IRX5, ISOC1, ITGA3, ITGB4, ITGB6, ITIH6, JPH2, KCNC2, KCNC4, KCNE4, KCNH1, KCNJ11, KCNK15, KCNN4, KCNQ4, KDM4B, KIF12, KIF26A, KIFC3, KLF5, KLHDC9, KLK10, KLK5, KLK6, KLK7, KLRG2, KMO, KRT14, KRT15, KRT16, KRT17, KRT5, KRT6A, KRT6B, KRT7, KRT81, KRT86, KSR2, KYNU, L1CAM, LAD1, LAMA3, LAMB3, LAMC2, LASP1, LASP1NB, LCN12, LCN2, LDLRAD3, LIN7A, LIPG, LMNTD2, LMX1B, LOC107983987, LONRF2, LONRF3, LRAT, LRIG1, LRP2, LRP8, LRRC49, LTO1, LUZP2, LY6D, LY6K, LY9, LYNX1, LYPD3, LYPD6, MAB21L4, MACIR, MACROH2A2, MAGED4B, MALL, MALRD1, MAPK11, MAPT, MBOAT1, MDGA2, MED1, MED12L, MED24, MET, MFSD2A, MICALL1, MID1, MIEN1, MINDY1, MKX, MLLT6, MMP10, MNX1, MPP2, MPP7, MPPED2, MPZL2, MRPL45, MRPS30, MS4A4A, MSANTD1, MTHFD1L, MUC16, MUC19, MYB, MYBL1, MYCL, MYO18A, MZT2A, NANOS1, NAT1, NBPF4, NBPF6, NCCRP1, NCR3LG1, NDRG1, NEBL, NECTIN1, NEDD4L, NEK10, NEURL1, NEUROD2, NEXMIF, NFAM1, NFATC4, NKAIN1, NMNAT3, NOS1AP, NOVA1, NPFFR1, NPNT, NPY1R, NR2E3, NRCAM, NRIP3, NUDT12, NUDT8, NXNL2, OLFM4, OMD, OPN3, ORMDL3, P2RY6, P2RY8, PADI2, PARD6B, PAX6, PAX7, PBX1, PCGF2, PCSK6, PDE3B, PDE6B, PDE9A, PDZK1, PDZK1IP1, PER3, PERP, PEX5L, PFKP, PGAP3, PGGHG, PGM1, PGR, PHACTR3, PHF21B, PHLDA2, PHYHD1, PIEZO2, PIP4K2B, PITPNM3, PKIB, PKP1, PLAAT4, PLAC8, PLCL1, PLEKHB1, PLEKHD1, PLEKHG4B, PLEKHG7, PLIN2, PLIN5, PLXNB3, PNMT, POTEI, POTEJ, POTEM, PPFIA1, PPM1J, PPP1R14C, PPP1R1B, PPP1R3C, PPP4R4, PREX1, PRKAR2B, PRKCB, PROB1, PROM1, PRR36, PRRT2, PRRT3, PSCA, PSMB3, PSMD3, PTCHD1, PTGER3, PTHLH, PTPRF, PTPRT, PTPRZ1, PYGB, QDPR, QPRT, RAB3B, RAB6C, RAC2, RARRES1, RASAL1, RASD2, RASEF, RASGRP2, RBBP8, RBM24, REPS2, RERG, RETREG1, RGPD2, RGS11, RGS22, RHOV, RIBC1, RIMS3, RIMS4, RIPK4, RIPOR2, RIPPLY3, RMND1, RNF113B, RNF145, RORB, RP1, RPL19, RPL23, RPL23A, RSPH1, S100A10, S100A6, S100A7, S100A7A, S100A8, S100A9, SACK1A, SALL2, SCEL, SCNN1G, SCUBE1, SCUBE2, SDC1, SEC14L2, SELL, SEMA3B, SEMA3C, SEMA6A, SERHL2, SERPINA1, SERPINA10, SERPINA3, SERPINA5, SERPINA6, SERPINA9, SEZ6L, SFN, SFXN2, SGCE, SH3RF2, SH3TC2, SIAH2, SLA2, SLC11A1, SLC12A1, SLC14A1, SLC15A1, SLC16A10, SLC16A3, SLC19A2, SLC19A3, SLC1A2, SLC22A3, SLC22A5, SLC25A48, SLC26A1, SLC28A3, SLC2A1, SLC2A5, SLC2A9, SLC34A2, SLC35F2, SLC39A6, SLC47A1, SLC4A11, SLC5A1, SLC6A11, SLC6A14, SLC6A16, SLC6A17, SLC6A9, SLC7A2, SLC7A8, SLC9C1, SLFNL1, SLITRK6, SLPI, SMOC2, SNPH, SOCS7, SORCS1, SOSTDC1, SOX2, SPATA24, SPIB, SPNS2, SPOCK2, SRARP, SRCIN1, SSTR2, ST18, ST8SIA6, STAC2, STARD10, STARD3, STEAP3, STK32B, STMND1, STRA6, SUSD2, SUSD3, SUSD4, SYBU, SYCP2, SYCP3, SYT1, SYT16, SYTL2, SYTL4, SYTL5, TBX3, TCAP, TCEAL1, TCEAL3, TCEAL4, TESMIN, TFF1, TFF3, TGFBI, THSD4, TINAGL1, TLCD1, TMEM178B, TMEM26, TMEM40, TMEM45A, TMEM86A, TMPRSS3, TMPRSS4, TMPRSS6, TNFAIP1, TNFRSF21, TNIP3, TNS4, TP63, TPBG, TPRG1, TREM1, TRIM2, TRIM29, TRIM58, TRPS1, TRPV6, TSPAN2, TSPAN32, TTC39A, TTYH3, TUBA3D, TUBA4A, TUBB3, TXNDC16, UBASH3B, UGCG, UGT2B11, UGT2B15, ULBP3, UNC13D, UNC5C, VEGFC, VGLL1, VNN2, VSNL1, VSTM2L, VWA1, VXN, WASF3, WDR72, WDR91, WFIKKN1, WNK4, WNT3, WWP1, XBP1, XDH, XKRX, ZBTB18, ZMYND10, ZNF165, ZNF208, ZNF214, ZNF366, ZNF396, ZNF503, ZNF516, ZNF552, ZNF586, ZNF587, ZNF587B, ZNF676, ZNF729, ZNF814, ZNF92
Column: 41419_2023_5908_MOESM11_ESM.xlsx-DEGs_HR_vs_HER2-Unnamed_4
Caption: upregulated and 410 genes were downregulated in HR+ vs HER2+ (Fig. 2A, and Table **S2**)  Table S2

Genes (37): ABHD12B, ATP8A2, BRINP3, CCDC74A, CCND1, CDK12, CLRN1, CPB1, CXCL2, ELOVL2, ERBB2, FBXL20, GRB7, GSDMB, LTO1, MAB21L4, MALRD1, MED1, MGAM, MRPL45, MUC2, NPY1R, NRIP3, NRXN1, ORMDL3, PGAP3, PKIA, RBM24, RPL19, RPL23, SCUBE2, STARD3, STC2, TCAP, TESMIN, TUBA3D, UGT2B15
Column: 41419_2023_5908_MOESM11_ESM.xlsx-DEGs_HR_vs_HER2_HR-Unnamed_1
Caption: upregulated and 410 genes were downregulated in HR+ vs HER2+ (Fig. 2A, and Table **S2**)  Table S2

Genes (35): ABHD12B, ATP8A2, BRINP3, CCDC74A, CDK12, CLRN1, CPB1, CXCL2, ELOVL2, ERBB2, FBXL20, GRB7, GSDMB, LTO1, MAB21L4, MALRD1, MED1, MGAM, MRPL45, MUC2, NPY1R, NRIP3, NRXN1, ORMDL3, PGAP3, PKIA, RBM24, RPL19, RPL23, SCUBE2, STARD3, TCAP, TESMIN, TUBA3D, UGT2B15
Column: 41419_2023_5908_MOESM11_ESM.xlsx-DEGs_HR_vs_HER2_HR-Unnamed_4
Caption: upregulated and 410 genes were downregulated in HR+ vs HER2+ (Fig. 2A, and Table **S2**)  Table S2

Genes (512): ABCA12, ABCC3, ABTB3, ACACA, ACKR3, ACOX2, ACSM3, ACTG2, ADCY5, ADD2, ADGRF1, ADRB2, ADTRP, AGR3, AKT3, ALDH3B2, ALDH4A1, ALDOC, ANKRD37, ANP32E, APOBEC3B, APPBP2, AR, AREG, ARHGAP6, ARNT2, ART3, ASPHD1, ATL2, ATP6V1C2, B3GNT5, B4GALT6, BCAS1, BCAS3, BCL2L14, BEAN1, BEX1, BLACAT1, BLTP2, BMERB1, BMP6, BTG3, C14orf132, C17orf78, C1QTNF7, C21orf91, C9orf40, CA13, CACNB1, CADPS, CAPN13, CAPN6, CASC3, CATSPERB, CCDC34, CCDC73, CDCA2, CDH13, CDK12, CDK18, CDKN2A, CDR2L, CEACAM5, CEACAM6, CELSR3, CENPF, CES1, CFAP70, CGAS, CHAD, CHI3L1, CHI3L2, CHMP4C, CHST6, CISD3, CKS1B, CLCA2, CLCN4, CLEC3A, CNKSR2, COBL, COL13A1, COL17A1, COL22A1, COL24A1, COL25A1, COL27A1, COL2A1, COL9A3, COLGALT2, CORO6, CRAT, CRISP3, CRISPLD1, CRYAB, CUEDC1, CWC25, CXCL16, CXCL17, CYB5A, CYP27A1, CYP4F8, DACH1, DCHS2, DCX, DDX11, DDX52, DEK, DEPDC1B, DIO2, DLGAP1, DRC10, DSC2, DSC3, DSCC1, DSG2, DUSP14, DUSP4, DUSP6, E2F2, ECHDC3, EDN2, EGLN3, ELAVL2, ELF5, ELOVL7, EN1, EPHX2, EPN3, EPOP, ERAL1, ERBB2, EXTL1, F13A1, F2RL1, F3, F7, FAIM2, FAM131B, FAM171A1, FAM171B, FAM184A, FBP1, FBXL14, FBXL20, FBXO2, FGB, FGD1, FGFR4, FGG, FIBCD1, FOXA1, FOXC1, FOXO3B, FRMD3, FSTL3, FZD7, GABRP, GALNT10, GALNT13, GALNT6, GASK1A, GATA2, GCNT2, GDPD1, GIPC3, GJB2, GLP1R, GNA14, GPAT3, GPR143, GPR63, GPRC5B, GPRC5C, GPT2, GPX2, GRB7, GREP1, GRIK3, GRIN1, GRIN2A, GRIN2C, GRM4, GSDMB, GSTM2, GSTP1, H3C15, HAS3, HEATR6, HERC5, HEY2, HID1, HILPDA, HMGA2, HMGCS2, HNF4G, HORMAD1, HOXB2, HOXB3, HOXB4, HOXB5, HOXB6, HOXD8, HPGD, HPN, HSPD1, ID1, IFIH1, IFIT2, IFT20, IGF2BP3, IL17RD, IL33R, IL34, INPP4B, INPP5J, IQCJ, IRX1, ISYNA1, ITGA3, ITGB8, ITPR2, IYD, KBTBD11, KCNJ3, KCNK5, KCTD9, KHDRBS3, KIF14, KIF26A, KIT, KMO, KRT23, KRT6A, KRTCAP3, KYNU, L3MBTL4, LANCL2, LARGE2, LASP1, LASP1NB, LFNG, LGR6, LIN9, LLGL2, LMO3, LONRF3, LPL, LRAT, LRGUK, LRP2, LRP6, LRRC20, LRRIQ1, LUZP2, LYPD5, MAB21L4, MAIP1, MALL, MAP2, MAP3K21, MARS2, MBOAT1, MCCC1, MCTP2, MED1, MED24, MELK, MELTF, METTL8, MFGE8, MFSD2A, MGAM2, MGLL, MGP, MIEN1, MLLT6, MLPH, MMP10, MMP7, MNX1, MOB3B, MOCOS, MORN3, MRPL45, MS4A2, MSL1, MSLN, MUC19, MUC2, MYBL1, MYC, NANOS1, NBEA, NCMAP, NDC80, NDRG2, NEK2, NEK8, NES, NEUROD2, NFIB, NFIX, NHERF1, NKD1, NR2F1, NRK, NUF2, NUFIP2, OBSCN, OPLAH, ORMDL3, OVGP1, PAK3, PALM, PAPSS1, PAX9, PBK, PCDH20, PCDHA6, PCGF2, PCSK5, PDZD4, PEG3, PEX11A, PEX5L, PGAP3, PGBD5, PHACTR3, PHF12, PHGDH, PIGS, PIP4K2B, PIP4P2, PLCG2, PLEKHB1, PLEKHG4, PLP1, PLXDC1, PM20D2, PMAIP1, PNMT, POF1B, POLDIP2, POTEC, POTEM, PPFIA2, PPM1J, PPP1R1B, PRDM8, PRKX, PROB1, PRODH, PRR15, PRRG3, PRTFDC1, PSMB3, PSMD3, PSTPIP2, PTGFR, PTHLH, RAB6C, RAD51AP1, RAPGEFL1, RARA, RASD2, REEP1, RERG, RFX8, RGMA, RHPN2, RIC3, RIMS1, RND1, RND2, RNF113B, RNF182, RNF43, ROPN1B, RPL19, RPL23, RPL23A, RPS6KB1, RSKR, RTP4, RUMY1, S100A1, S100A7, S100A7A, S100A8, SACK1A, SACK1E, SAMD11, SAMD12, SARM1, SCD5, SCML2, SCNN1A, SDF2, SEPTIN3, SERHL2, SERPINA10, SERPINE1, SFN, SFRP1, SFT2D2, SHC4, SIDT1, SIM1, SKA1, SLC12A1, SLC25A18, SLC25A37, SLC26A2, SLC27A6, SLC2A12, SLC46A1, SLC60A1, SMOC1, SNPH, SOCS7, SORBS2, SOX10, SOX6, SP6, SPATA31H1, SPDEF, SPNS2, SRCIN1, SRD5A3, SSH2, ST3GAL6, ST6GALNAC3, ST6GALNAC5, ST8SIA1, STAC, STARD3, STOX2, STRC, STS, STXBP5L, STYK1, SUSD4, SYNM, SYT14, SYT16, SYT17, SYTL5, TADA2A, TAF4B, TANC2, TANK, TCAP, TDRD9, TENM3, THRA, TIPE3, TM7SF3, TMC5, TMCC2, TMEM14A, TMEM184A, TMEM200C, TMEM40, TMEM86A, TMPRSS3, TMPRSS4, TNFAIP1, TOX3, TP53BP2, TP53INP2, TPO, TRAF4, TRIM3, TSPAN15, TTYH1, TUB, TUBD1, TYMS, UGT8, UNC119, UNC5A, USP13, USP18, VANGL2, VASH2, VEGFC, VIPR1, VMA12, VMP1, VSTM2A, VXN, WIPF2, WIPF3, WNK3, WNT5B, WNT7B, XK, ZBTB7C, ZBTB8B, ZC3H12A, ZDHHC11, ZIC1, ZIC4, ZNF208, ZNF366, ZNF385C, ZNF385D, ZNF521, ZNF572, ZNF626, ZNF737
Column: 41419_2023_5908_MOESM11_ESM.xlsx-DEGs_HER2_vs_TNBC-Unnamed_1
Caption: upregulated and 410 genes were downregulated in HR+ vs HER2+ (Fig. 2A, and Table **S2**)  Table S2

Genes (494): ABCA12, ABCC3, ABTB3, ACACA, ACKR3, ACOX2, ACTG2, ADCY5, ADD2, ADGRF1, ADRB2, ADTRP, AGR3, AKT3, ALDH3B2, ALDH4A1, ALDOC, ANKRD37, ANP32E, APOBEC3B, APPBP2, AR, ARHGAP6, ARNT2, ART3, ATL2, ATP6V1C2, B3GNT5, B4GALT6, BCAS1, BCAS3, BCL2L14, BEAN1, BEX1, BLACAT1, BLTP2, BMERB1, BMP6, BTG3, C14orf132, C17orf78, C1QTNF7, C21orf91, C9orf40, CA13, CACNB1, CADPS, CAPN13, CAPN6, CASC3, CCDC34, CCDC73, CDCA2, CDH13, CDK12, CDK18, CDKN2A, CDR2L, CEACAM5, CEACAM6, CELSR3, CENPF, CES1, CFAP70, CGAS, CHAD, CHI3L1, CHI3L2, CHMP4C, CHST6, CISD3, CKS1B, CLCN4, CLEC3A, CNKSR2, COBL, COL13A1, COL17A1, COL22A1, COL24A1, COL25A1, COL27A1, COL2A1, COL9A3, COLGALT2, CORO6, CRAT, CRISP3, CRISPLD1, CRYAB, CUEDC1, CWC25, CXCL16, CXCL17, CYB5A, CYP27A1, CYP4F8, DACH1, DCHS2, DCX, DDX11, DDX52, DEK, DEPDC1B, DIO2, DLGAP1, DRC10, DSC2, DSC3, DSCC1, DSG2, DUSP14, DUSP4, DUSP6, E2F2, ECHDC3, EDN2, EGLN3, ELAVL2, ELF5, EN1, EPHX2, EPN3, EPOP, ERAL1, ERBB2, EXTL1, F13A1, F2RL1, F3, F7, FAIM2, FAM131B, FAM171A1, FAM171B, FAM184A, FBP1, FBXL14, FBXL20, FBXO2, FGB, FGD1, FGFR4, FGG, FIBCD1, FOXA1, FOXC1, FOXO3B, FSTL3, FZD7, GABRP, GALNT10, GALNT13, GALNT6, GASK1A, GATA2, GDPD1, GIPC3, GJB2, GNA14, GPAT3, GPR143, GPR63, GPRC5B, GPT2, GPX2, GRB7, GREP1, GRIK3, GRIN1, GRIN2A, GRIN2C, GRM4, GSDMB, GSTM2, GSTP1, H3C15, HAS3, HEATR6, HERC5, HEY2, HID1, HILPDA, HMGA2, HMGCS2, HNF4G, HORMAD1, HOXB2, HOXB3, HOXB4, HOXB5, HOXB6, HOXD8, HPGD, HPN, HSPD1, ID1, IFIH1, IFIT2, IFT20, IGF2BP3, IL17RD, IL33R, IL34, INPP4B, INPP5J, IQCJ, IRX1, ISYNA1, ITGA3, ITGB8, ITPR2, IYD, KCNJ3, KCNK5, KCTD9, KHDRBS3, KIF14, KIF26A, KIT, KMO, KRT23, KRT6A, KRTCAP3, KYNU, L3MBTL4, LANCL2, LARGE2, LASP1, LASP1NB, LFNG, LGR6, LIN9, LLGL2, LMO3, LONRF3, LPL, LRAT, LRGUK, LRP2, LRP6, LRRC20, LRRIQ1, LUZP2, LYPD5, MAB21L4, MAIP1, MALL, MAP2, MAP3K21, MARS2, MBOAT1, MCCC1, MCTP2, MED1, MED24, MELK, MELTF, METTL8, MFGE8, MFSD2A, MGAM2, MGLL, MGP, MIEN1, MLLT6, MLPH, MMP10, MMP7, MNX1, MOB3B, MOCOS, MORN3, MRPL45, MS4A2, MSL1, MSLN, MUC19, MUC2, MYBL1, MYC, NANOS1, NBEA, NCMAP, NDC80, NDRG2, NEK2, NEK8, NES, NEUROD2, NFIB, NFIX, NHERF1, NKD1, NR2F1, NRK, NUF2, NUFIP2, OBSCN, OPLAH, ORMDL3, OVGP1, PAK3, PALM, PAPSS1, PAX9, PBK, PCDH20, PCDHA6, PCGF2, PCSK5, PDZD4, PEG3, PEX11A, PEX5L, PGAP3, PGBD5, PHACTR3, PHF12, PHGDH, PIGS, PIP4K2B, PIP4P2, PLEKHB1, PLEKHG4, PLP1, PLXDC1, PM20D2, PNMT, POF1B, POLDIP2, POTEC, POTEM, PPFIA2, PPM1J, PPP1R1B, PRDM8, PRKX, PROB1, PRODH, PRR15, PRRG3, PRTFDC1, PSMB3, PSMD3, PTGFR, PTHLH, RAB6C, RAD51AP1, RAPGEFL1, RARA, RASD2, REEP1, RERG, RFX8, RGMA, RHPN2, RIC3, RIMS1, RND1, RNF113B, RNF182, RNF43, ROPN1B, RPL19, RPL23, RPL23A, RPS6KB1, RSKR, RTP4, RUMY1, S100A1, S100A7, S100A7A, S100A8, SACK1A, SACK1E, SAMD11, SAMD12, SARM1, SCD5, SCML2, SCNN1A, SDF2, SEPTIN3, SERHL2, SERPINA10, SFN, SFRP1, SFT2D2, SHC4, SIDT1, SIM1, SKA1, SLC12A1, SLC25A18, SLC25A37, SLC26A2, SLC27A6, SLC2A12, SLC46A1, SLC60A1, SMOC1, SNPH, SOCS7, SORBS2, SOX10, SP6, SPATA31H1, SPDEF, SPNS2, SRCIN1, SRD5A3, SSH2, ST3GAL6, ST6GALNAC3, ST6GALNAC5, ST8SIA1, STAC, STARD3, STOX2, STRC, STS, STXBP5L, STYK1, SUSD4, SYNM, SYT14, SYT16, SYT17, SYTL5, TADA2A, TAF4B, TANC2, TANK, TAS2R14, TCAP, TDRD9, TENM3, THRA, TIPE3, TM7SF3, TMC5, TMCC2, TMEM14A, TMEM184A, TMEM200C, TMEM40, TMEM86A, TMPRSS3, TMPRSS4, TNFAIP1, TOX3, TP53BP2, TPO, TRAF4, TRIM3, TSPAN15, TTYH1, TUB, TUBD1, TYMS, UGT8, UNC119, UNC5A, USP13, USP18, VANGL2, VASH2, VEGFC, VIPR1, VMA12, VMP1, VSTM2A, VXN, WIPF2, WIPF3, WNK3, WNT5B, WNT7B, XK, ZBTB8B, ZC3H12A, ZDHHC11, ZIC1, ZIC4, ZNF208, ZNF366, ZNF385C, ZNF385D, ZNF521, ZNF572, ZNF626, ZNF737
Column: 41419_2023_5908_MOESM11_ESM.xlsx-DEGs_HER2_vs_TNBC-Unnamed_4
Caption: upregulated and 410 genes were downregulated in HR+ vs HER2+ (Fig. 2A, and Table **S2**)  Table S2

Genes (384): A2ML1, ABAT, ABCC3, ABCC4, ABCC8, ABTB3, ACADSB, ACKR2, ADAMTS15, ADCY1, ADGRB2, ADGRF1, ADIRF, AFF3, AGTR1, AHNAK2, AK4, AKR1B15, AKR7A3, ALDH1A3, AMPH, ANKRD30B, ANXA3, ANXA8, ANXA8L1, AQP3, AQP5, ARHGEF4, ARNT2, ASTN2, ATAD3C, ATP6V1B1, ATRNL1, B3GNT3, B3GNT7, B4GALT2, BAIAP3, BCAM, BCL2, BEX1, BLACAT1, BMPR1B, BNC1, BTG2, C17orf78, C1orf226, C4A, C4B, C5AR2, CA12, CA2, CACNA1H, CACNB1, CACNG8, CADM2, CAP1, CAP2, CCDC169, CCDC170, CCDC34, CCDC73, CCDC74A, CCDC74B, CCDC9B, CCNE2, CD82, CDC20, CDH3, CDR2L, CEACAM6, CES1, CFAP43, CFAP91, CHODL, CHRD, CHRM3, CLCA2, CLDN1, CLEC3A, CLRN1, CLSTN2, COL13A1, COL2A1, COX6C, CPA4, CPB1, CPLX1, CRYBG2, CSMD3, CSRP2, CSTB, CTAGE9, CTNND2, CTSV, CTTNBP2, CXCL17, CYB5R2, CYP21A2, CYP27C1, CYP8B1, DCDC1, DCPH1, DCX, DEGS2, DHRS2, DNAAF1, DNAH11, DNAJC12, DOC2A, DPH6, DSG3, DUSP6, DUSP7, EBF4, EDN1, EEF1A2, EFCC1, EFNB2, EGFR, EGLN3, ELAVL2, ELOVL1, ELOVL2, ELP2, EPHA2, EPHB6, EPOP, ERBB4, EREG, ESR1, EVA1B, EVL, EXOC6, F2RL1, F3, FABP5, FAM135B, FAM234B, FAT1, FAT2, FBLIM1, FBP1, FSCN1, FSIP1, FUT2, FUT3, GABRE, GALNT12, GAMT, GARIN6, GATA3, GFRA1, GJB2, GLP1R, GNA15, GNAI1, GPR143, GPR153, GRB7, GREB1, GREB1L, GRPR, GSDMB, GSDMC, HAGHL, HAS3, HEPHL1, HMGA2, HNF4G, HOXC4, HPN, HR, IGDCC3, IGSF1, IL20, IL6ST, INPP5J, INSM1, IQCJ, IRS1, IRX3, ITGA3, ITGB4, KCNC2, KCNE4, KCNH1, KCNJ11, KCNK15, KCNMA1, KCNN4, KCNQ4, KIF12, KLF5, KLHDC7A, KLK5, KLK6, KLK7, KRT14, KRT16, KRT17, KRT5, KRT6A, KRT6B, KRT7, KYNU, LAMC2, LASP1NB, LCN2, LIPG, LOC107983987, LONRF2, LRAT, LRP2, LRRC49, LY6D, LYPD3, LYPD6, MACIR, MALL, MAPT, MFSD2A, MIEN1, MKX, MLLT6, MRPL15, MRPS30, MUC19, MUC2, MYB, MYBL1, NANOS1, NAT1, NBPF6, NCCRP1, NECTIN1, NEK10, NEUROD2, NKAIN1, NOS1AP, NOVA1, NPAS2, NPY1R, NR2E3, NRCAM, NRK, NUDT8, NXNL2, PADI2, PARD6B, PAX6, PBX1, PDZK1IP1, PERP, PFKP, PGGHG, PGM1, PGR, PHACTR3, PKP1, PLAAT4, PLEKHD1, PLEKHF2, PLEKHG7, PLIN5, PMAIP1, PNMT, POTEM, PPM1J, PPP1R14C, PREX1, PROB1, PROM1, PRR15L, PRSS22, PSCA, PTCHD1, PTGER3, PTHLH, PTPRF, PTPRT, PTPRZ1, PYGB, PYGL, RAB6C, RARRES1, RASAL1, RBM24, RDH10, RERG, RGS11, RGS22, RHBDL2, RIBC1, RIMS3, RIMS4, RIPPLY3, RMND1, RXYLT1, S100A6, S100A7, S100A7A, S100A8, S100A9, SACK1A, SALL2, SCEL, SCUBE1, SCUBE2, SEMA3B, SEMA6A, SERHL2, SERPINA1, SERPINA10, SERPINA5, SERPINA6, SERPINB5, SFN, SH3RF2, SLC12A1, SLC1A2, SLC2A1, SLC34A2, SLC35F2, SLC39A6, SLC4A11, SLC5A1, SLC6A11, SLC6A14, SLC6A17, SLC6A4, SLC6A9, SLC7A2, SLC7A8, SLITRK6, SLPI, SMOC2, SORD, SOSTDC1, SPATA24, SPATA46, SPNS2, SRARP, SSTR2, STAC2, STARD3, STC2, STEAP3, STMND1, SUSD3, SYBU, SYCP3, SYT16, TBC1D9, TBX3, TCEAL4, TFF1, TFF3, TGFA, TGFBI, THSD4, TINAGL1, TMEM40, TMEM45A, TMEM86A, TMPRSS4, TRIM2, TRIM29, TRPV6, TTC22, TUBA4A, UBASH3B, ULBP3, UNC13D, VGLL1, VWA1, VXN, WNK4, WWP1, ZNF366, ZNF385D, ZNF552, ZNF648, ZNF853, ZNF92
Column: 41419_2023_5908_MOESM11_ESM.xlsx-DEGs_HER2_vs_HER2_HR-Unnamed_1
Caption: upregulated and 410 genes were downregulated in HR+ vs HER2+ (Fig. 2A, and Table **S2**)  Table S2

Genes (362): A2ML1, ABCC3, ABCC4, ABCC8, ABTB3, ACADSB, ACKR2, ADAMTS15, ADCY1, ADGRB2, ADGRF1, ADIRF, AFF3, AGTR1, AHNAK2, AK4, AKR1B15, AKR7A3, ALDH1A3, AMPH, ANKRD30B, ANXA3, ANXA8, AQP5, ARHGEF4, ARNT2, ASTN2, ATP6V1B1, ATRNL1, B3GNT3, B3GNT7, B4GALT2, BAIAP3, BCAM, BCL2, BEX1, BLACAT1, BMPR1B, BNC1, C17orf78, C1orf226, C4A, C4B, C5AR2, CA12, CA2, CACNA1H, CACNB1, CACNG8, CADM2, CAP2, CCDC169, CCDC170, CCDC34, CCDC73, CCDC74A, CCDC74B, CCDC9B, CCNE2, CD82, CDH3, CDR2L, CEACAM6, CES1, CFAP43, CFAP91, CHODL, CHRD, CHRM3, CLDN1, CLEC3A, CLRN1, CLSTN2, COL13A1, COL2A1, COX6C, CPA4, CPB1, CPLX1, CRYBG2, CSRP2, CSTB, CTAGE9, CTNND2, CTSV, CTTNBP2, CXCL17, CYB5R2, CYP21A2, CYP27C1, CYP8B1, DCDC1, DCX, DEGS2, DHRS2, DNAAF1, DNAH11, DNAJC12, DOC2A, DPH6, DSG3, DUSP6, DUSP7, EBF4, EDN1, EEF1A2, EFCC1, EFNB2, EGFR, EGLN3, ELAVL2, ELOVL2, ELP2, EPHA2, EPHB6, EPOP, ERBB4, EREG, ESR1, EVA1B, EVL, EXOC6, F2RL1, F3, FABP5, FAM234B, FAT1, FAT2, FBP1, FSCN1, FSIP1, FUT2, FUT3, GABRE, GALNT12, GAMT, GARIN6, GATA3, GFRA1, GJB2, GNA15, GNAI1, GPR143, GPR153, GRB7, GREB1, GREB1L, GRPR, GSDMB, GSDMC, HAGHL, HAS3, HEPHL1, HMGA2, HNF4G, HOXC4, HPN, HR, IGDCC3, IGSF1, IL20, IL6ST, INPP5J, INSM1, IQCJ, IRX3, ITGA3, ITGB4, KCNC2, KCNE4, KCNH1, KCNJ11, KCNK15, KCNMA1, KCNN4, KCNQ4, KIF12, KLF5, KLHDC7A, KLK5, KLK6, KLK7, KRT14, KRT16, KRT17, KRT5, KRT6A, KRT6B, KRT7, KYNU, LAMC2, LASP1NB, LCN2, LIPG, LOC107983987, LONRF2, LRAT, LRP2, LRRC49, LY6D, LYPD3, LYPD6, MACIR, MALL, MAPT, MFSD2A, MIEN1, MKX, MLLT6, MRPL15, MRPS30, MUC19, MUC2, MYB, MYBL1, NANOS1, NAT1, NBPF6, NCCRP1, NECTIN1, NEK10, NEUROD2, NKAIN1, NOS1AP, NOVA1, NPAS2, NPY1R, NR2E3, NRCAM, NRK, NUDT8, NXNL2, PADI2, PARD6B, PAX6, PBX1, PDZK1IP1, PERP, PFKP, PGGHG, PGM1, PGR, PHACTR3, PKP1, PLAAT4, PLEKHD1, PLEKHF2, PLEKHG7, PLIN5, PNMT, POTEM, PPM1J, PPP1R14C, PREX1, PROB1, PROM1, PRR15L, PRSS22, PSCA, PTCHD1, PTGER3, PTHLH, PTPRF, PTPRT, PTPRZ1, PYGB, PYGL, RAB6C, RARRES1, RASAL1, RBM24, RERG, RGS11, RGS22, RHBDL2, RIBC1, RIMS3, RIMS4, RIPPLY3, RMND1, RXYLT1, S100A6, S100A7, S100A7A, S100A8, S100A9, SACK1A, SALL2, SCEL, SCUBE1, SCUBE2, SEMA3B, SEMA6A, SERHL2, SERPINA1, SERPINA10, SERPINA5, SERPINA6, SERPINB5, SFN, SH3RF2, SLC12A1, SLC1A2, SLC2A1, SLC34A2, SLC35F2, SLC39A6, SLC4A11, SLC5A1, SLC6A11, SLC6A14, SLC6A17, SLC6A9, SLC7A2, SLC7A8, SLITRK6, SLPI, SMOC2, SORD, SOSTDC1, SPATA24, SPNS2, SRARP, SSTR2, STAC2, STARD3, STEAP3, STMND1, SUSD3, SYBU, SYCP3, SYT16, TBX3, TCEAL4, TFF1, TFF3, TGFBI, THSD4, TINAGL1, TMEM40, TMEM45A, TMEM86A, TMPRSS4, TRIM2, TRIM29, TRPV6, TTC22, TUBA4A, UBASH3B, ULBP3, UNC13D, VGLL1, VWA1, VXN, WNK4, WWP1, ZNF366, ZNF385D, ZNF552, ZNF648, ZNF853, ZNF92
Column: 41419_2023_5908_MOESM11_ESM.xlsx-DEGs_HER2_vs_HER2_HR-Unnamed_4
Caption: upregulated and 410 genes were downregulated in HR+ vs HER2+ (Fig. 2A, and Table **S2**)  Table S2

Paper: PMC10338679 (part 7 of 9)
